Paper: PMC10793100
Source: Rummagene, which extracts columns of genes from supplementary tables. Genes are given as human symbols even where the study used another organism, and not in the table's order.

Column: mmc1.pdf-0-Gene
Genes (26): AKT2, AXL, BCL2L1, BCL2L11, EGFR, ERBB2, ERBB3, FGF2, FGFR2, IGF1R, MET, MTOR, NF1, PDGFA, PDGFC, PIK3CD, PLCG2, PRKCG, RAF1, SHC3, SOS2, SRC, STAT3, TAPBP, TGFA, VEGFA
